Paper: PMC6785430
Source: Rummagene, which extracts columns of genes from supplementary tables. Genes are given as human symbols even where the study used another organism, and not in the table's order.

Column: MGG3-7-e00959-s002.docx-0-Gene
Caption: were used as internal controls. Assays and whole blood expression are detailed in Table **S1**  Click here for additional data file
Genes (12): MAPK1, GSC, HOXA2, HMX1, CRKL, NKX3-2, GAPDH, YPEL1, MYT1, PUF60, ACTB, OTX2
